Source: Rummagene, which extracts columns of genes from supplementary tables. Genes are given as human symbols even where the study used another organism, and not in the table's order.

Genes (9): EPCAM S100A3 KRT17 EGFR KRT19 SCGB2A2 TWIST1 SNAI2 PITX2
Column: v1.xml-Table_1-Cell_Line; v1.xml-Table_2-Pt_ID

Paper: PMC4920139
